Gene lists read by software from the paper's tables and supplementary files (Rummagene). Names were converted to human gene symbols, whatever the organism studied; row order is not kept.

Genes (11): MYH6 POTEI INMT HOXD1 FAM167A TPO GAPDH NAT16 HGD SPRR1A SLC25A47
Column: mmc1.docx-0-Genes

Genes (5): INMT SPRR1A HOXD1 MYH6 POTEI
Column: mmc3.pdf-0-Unnamed_0

Paper: PMC11331164
